Paper: PMC12211516
Source: Rummagene, which extracts columns of genes from supplementary tables. Genes are given as human symbols even where the study used another organism, and not in the table's order.

Column: 12885_2025_14350_MOESM1_ESM.xlsx-Excel_S1-Unnamed_2
Genes (14): CACNA2D2 CACNA1H ADRA2B ACE SCNN1D CACNB2 CACNA1C ADRA1A CACNA1D CACNB3 SLC12A3 ADRB1 ADRA1D SLC12A2
